Paper: PMC12218862
Source: Rummagene, which extracts columns of genes from supplementary tables. Genes are given as human symbols even where the study used another organism, and not in the table's order.

Column: 41598_2025_7100_MOESM2_ESM.xlsx-Sheet7-Unnamed_13
Genes (8): GSDMC, ADO, IL4R, GATA2, CD28, CLEC16A, GATA3, PELP1
